Paper: PMC7523077
Source: Rummagene, which extracts columns of genes from supplementary tables. Genes are given as human symbols even where the study used another organism, and not in the table's order.

Column: 40170_2020_227_MOESM3_ESM.xlsx-Colon_HCT116-Gene_symbol
Caption: with a statistically significant expression change in response to the combined treatment (Supplementary File **2**)  Additional file 3
Genes (30): STC2, HSPB8, ZNF467, CCN2, PSAT1, CD70, LURAP1L, GPR37, ACSS2, SLC7A11, CIDEC, PPP1R3B, TSC22D3, CCDC33, ISG20, INSIG1, SPX, CAVIN2, PRDM1, IL21R, BHLHE40, MKNK2, LRATD2, ADAMTSL4, THBS1, DDIT4, MXD1, CPM, TRIB3, PCK2

Column: 40170_2020_227_MOESM4_ESM.xlsx-Lung_A549-Gene_symbol
Caption: lines to the combined treatment also at the transcriptional level. HCT116 cells show only **3**  Additional file 4
Genes (62): C9orf152, TMEM144, LRG1, LMO2, PADI3, CEACAM1, PTPRH, MMP11, CFAP70, ADM2, RAB17, MATN3, EGR4, STAG3, IFIT1, ULBP1, PARM1, NUPR1, NLRP1, FBXW10, MCF2L2, PLIN2, GABRE, NRARP, YARS1, SCARA5, ALDOC, DEPP1, ALDH3A1, KRT20, CCDC69, ACVRL1, TMEM198, C4BPA, SELENOP, LRRC32, CES1, TRIM73, PLA1A, AGR2, CDX2, FRRS1, SLC12A8, RYR1, ICAM1, TUFT1, LRRC37A3, CDH4, CP, RAB38, TRABD2A, STMN3, FOXA3, PAPSS2, UAP1L1, MAOB, IL11, LIMA1, HSD17B14, TFPI2, NID2, DENND2D
